Gene lists read by software from the paper's tables and supplementary files (Rummagene). Names were converted to human gene symbols, whatever the organism studied; row order is not kept.

Genes (5): AURKA, AURKB, CDKL5, STK3, STK4
Column: 1756-0500-3-202.nxml--Unnamed_0
Caption: The similarity of the deduced amino-acid of these nine sequences was also calculated (Table **2**)  Percentage of amino-acid similarities among chestnut rose STK genes and the tomato Pto geneSTK2STK3STK4STK5STK6STK7STK8STK9Pto

Paper: PMC2916010
